Paper: PMC10928119
Source: Rummagene, which extracts columns of genes from supplementary tables. Genes are given as human symbols even where the study used another organism, and not in the table's order.

Column: 41467_2024_46333_MOESM1_ESM.pdf-5-Gene
Genes (18): DCTN1, FUS, ERBB4, MATR3, SPG11, TARDBP, ANG, FIG4, NEFH, OPTN, ALS2, SS18L1, SQSTM1, SOD1, SETX, EWSR1, HNRNPA2B1, PRPH
